Paper: PMC9494812 (part 3 of 7)
Source: Rummagene, which extracts columns of genes from supplementary tables. Genes are given as human symbols even where the study used another organism, and not in the table's order.

Column: 40478_2022_1414_MOESM10_ESM.xlsx-Original_MaxQuant_Confirm-Gene_names
Genes (2406): AAK1 AARS1 AASDHPPT ABAT ABCB6 ABCD3 ABCE1 ABCF1 ABHD10 ABHD12 ABHD16A ABI1 ABI2 ABRAXAS2 ACAA1 ACAA2 ACACA ACAD9 ACADM ACADSB ACADVL ACAT1 ACAT2 ACBD3 ACBD5 ACIN1 ACLY ACO1 ACO2 ACOT13 ACOT7 ACOT9 ACOX1 ACOX3 ACP1 ACP2 ACSS2 ACTB ACTBL2 ACTG1 ACTN1 ACTN4 ACTR10 ACTR1A ACTR1B ACTR2 ACTR3 ACYP1 ACYP2 ADAR ADD1 ADD2 ADD3 ADH5 ADISSP ADK ADO ADPRS ADRM1 ADSL ADSS2 AFDN AFG3L2 AGAP3 AGFG1 AGK AGL AGPAT3 AGPS AGRN AHCY AHCYL1 AHCYL2 AHNAK AHSA1 AIDA AIF1L AIFM1 AIMP1 AIMP2 AIP AK1 AK2 AK3 AK4 AKAP12 AKR1A1 AKR1B1 AKR7A2 ALAD ALB ALCAM ALDH18A1 ALDH1A1 ALDH1B1 ALDH1L2 ALDH2 ALDH3A2 ALDH4A1 ALDH5A1 ALDH6A1 ALDH7A1 ALDH9A1 ALDOA ALDOC ALYREF AMACR AMPD2 AMPH ANK2 ANK3 ANKFY1 ANKMY2 ANO10 ANP32A ANP32B ANP32E ANTXR1 ANXA1 ANXA5 ANXA6 ANXA7 AP1B1 AP1G1 AP1M1 AP2A1 AP2A2 AP2B1 AP2M1 AP2S1 AP3B1 AP3B2 AP3D1 AP3M1 AP3S1 APEH APEX1 API5 APMAP APOA1 APOA2 APOC3 APOE APOO APOOL APP APRT ARCN1 ARF4 ARF5 ARF6 ARFGAP1 ARFGAP2 ARHGAP1 ARHGAP12 ARHGAP21 ARHGAP35 ARHGDIA ARIH1 ARIH2 ARL1 ARL3 ARL6IP5 ARL8A ARL8B ARMC10 ARMCX3 ARPC1A ARPC2 ARPC3 ARPC5 ARSB ARVCF AS3MT ASAH1 ASL ASMTL ASNS ASPH ATAD1 ATAD5 ATAT1 ATG3 ATG4B ATG5 ATG7 ATL1 ATL2 ATOX1 ATP13A1 ATP1A1 ATP1A2 ATP1A3 ATP1B1 ATP1B2 ATP1B3 ATP2A2 ATP2B1 ATP2B3 ATP2B4 ATP5F1A ATP5F1B ATP5F1C ATP5F1D ATP5IF1 ATP5ME ATP5MG ATP5MK ATP5PB ATP5PD ATP5PO ATP6AP1 ATP6AP2 ATP6V0A1 ATP6V0D1 ATP6V1A ATP6V1B2 ATP6V1C1 ATP6V1D ATP6V1F ATP6V1H ATP9A ATRIP ATRN ATXN10 ATXN2L BABAM1 BAIAP2 BANF1 BASP1 BAX BCAM BCAP31 BCAT1 BCKDHB BCL2L13 BCLAF1 BCR BDH2 BDNF BIN1 BIRC5 BKGD BLM BLMH BLVRA BLVRB BPHL BPNT1 BRCA1 BROX BRSK1 BSCL2 BSG BTF3 BTF3L4 BUB3 BZW1 BZW2 C11orf68 C12orf57 C18orf32 C1QBP C2CD5 CA14 CA2 CAB39 CACNA2D1 CACNA2D2 CACYBP CAD CADM1 CADM2 CADM3 CADM4 CADPS CALB2 CALD1 CALR CALU CAMK1D CAMK2B CAMK2D CAMK2G CAMSAP2 CAND1 CANX CAP1 CAP2 CAPN1 CAPN2 CAPNS1 CAPRIN1 CAPZA1 CAPZA2 CAPZB CARHSP1 CARS1 CASK CASP3 CASP6 CAT CBARP CBL CBX1 CBX3 CBX5 CC2D1A CCAR2 CCDC124 CCDC22 CCDC6 CCDC88A CCT2 CCT3 CCT4 CCT5 CCT6A CCT6B CCT7 CCT8 CD151 CD200 CD276 CD47 CD59 CD63 CD81 CD99 CD99L2 CDC37 CDC42 CDC42BPB CDC42EP4 CDC5L CDCA8 CDH2 CDK5 CDK5RAP3 CDS2 CDV3 CENPV CEP170 CEPT1 CERS1 CFAP20 CFI CFL1 CFL2 CHCHD3 CHD6 CHID1 CHL1 CHLSN CHMP1A CHMP1B CHMP2A CHMP4A CHMP4B CHMP5 CHMP6 CHORDC1 CHP1 CHTOP CIAO2B CIAPIN1 CIRBP CISD1 CISD2 CKAP4 CKAP5 CKB CKM CLASP1 CLASP2 CLCN6 CLIC1 CLIC4 CLINT1 CLIP1 CLIP2 CLN5 CLNS1A CLPP CLPTM1 CLTA CLTC CLU CMAS CMBL CMPK1 CNBP CNDP2 CNN2 CNN3 CNOT1 CNOT12 CNOT7 CNP CNPY2 CNPY3 CNRIP1 CNTFR CNTN1 CNTN2 COASY COBLL1 COG3 COL6A1 COMMD10 COMMD8 COMMD9 COPA COPB1 COPB2 COPE COPG1 COPG2 COPS2 COPS3 COPS4 COPS5 COPS6 COPS7A COPS7B COPS8 COPZ1 CORO1A CORO1B CORO1C CORO2B COTL1 COX17 COX4I1 COX5A COX5B COX6C COX7A2 COXFA4 CPE CPNE1 CPNE2 CPNE3 CPOX CPSF6 CPSF7 CPT2 CRABP1 CRABP2 CRACD CRAT CRB2 CRIP2 CRK CRKL CRMP1 CROCC CROT CRTC1 CRYAB CRYL1 CRYZ CRYZL1 CS CSDE1 CSE1L CSK CSNK2A2 CSPG5 CSRP2 CSTB CTBP1 CTBP2 CTH CTNNA1 CTNNA2 CTNNB1 CTNNBL1 CTNND1 CTNND2 CTPS1 CTPS2 CTSA CTSB CTSC CTSD CTTN CUL2 CUL3 CUL4B CUL5 CUTA CXADR CXCR4 CYB5A CYB5B CYB5R3 CYBRD1 CYC1 CYCS CYFIP1 CYFIP2 CYP51A1 CYRIB CZIB DAD1 DAG1 DAP3 DARS1 DAZAP1 DBN1 DBNL DBT DCAF7 DCAKD DCC DCD DCHS1 DCLK1 DCLK2 DCPH1 DCPS DCTN2 DCTN3 DCTN4 DCTN5 DCTPP1 DCX DDAH1 DDAH2 DDB1 DDOST DDR1 DDRGK1 DDX1 DDX17 DDX42 DDX46 DDX5 DDX6 DECR1 DEF6 DEK DENR DFFA DHCR24 DHCR7 DHRS12 DHRS7 DHX15 DHX9 DIABLO DIAPH1 DIP2B DIP2C DIRAS2 DIS3L2 DLAT DLD DLGAP4 DLST DMAC2L DMXL2 DNAJA1 DNAJA2 DNAJA3 DNAJB1 DNAJB11 DNAJB2 DNAJC10 DNAJC11 DNAJC13 DNAJC19 DNAJC3 DNAJC5 DNAJC8 DNM1 DNM1L DNM2 DNM3 DNPEP DNPH1 DOCK7 DOHH DPF2 DPM1 DPM3 DPP3 DPY19L1 DPYSL2 DPYSL3 DPYSL4 DPYSL5 DR1 DRG1 DSTN DTD1 DUSP3 DUT DYNC1H1 DYNC1I2 DYNC1LI1 DYNC1LI2 DYNLL1 DYNLT1 EBP ECH1 ECHS1 ECI2 EDC4 EDF1 EEA1 EEF1A2 EEF1B2 EEF1D EEF1G EEF2 EEFSEC EFHD2 EFNB1 EFNB2 EFNB3 EFTUD2 EHBP1 EHD1 EIF1 EIF1B EIF2A EIF2AK2 EIF2B1 EIF2B2 EIF2B3 EIF2B5 EIF2S1 EIF2S2 EIF3A EIF3B EIF3D EIF3E EIF3F EIF3G EIF3I EIF3J EIF3K EIF3L EIF3M EIF4A1 EIF4A2 EIF4A3 EIF4B EIF4E EIF4G1 EIF4G2 EIF4H EIF5 EIF5B EIF6 EIPR1 ELAVL1 ELAVL3 ELMO2 ELMOD2 ELOB ELOC ELP3 EMC1 EMD EML4 ENAH ENO1 ENO2 ENOPH1 ENY2 EPB41 EPB41L1 EPB41L2 EPB41L3 EPHB2 EPHX1 EPHX2 EPM2AIP1 EPN1 EPN2 EPRS1 EPS15 EPS15L1 EPS8 ERAP1 ERC1 ERG28 ERGIC1 ERGIC3 ERH ERLEC1 ERLIN1 ERLIN2 ERO1A ERP29 ERP44 ESD ESYT1 ETF1 ETFA ETFB EWSR1 EXD2 EXOC1 EXOC2 EXOC4 EXOC5 EXOC6B EXOC7 EXOC8 EZR FABP3 FABP5 FABP7 FADS2 FAF2 FAH FAM114A1 FAM114A2 FAM162A FAM169A FAM171A2 FAM177A1 FAM241B FAM3C FANCM FARP1 FARSA FARSB FASN FAT3 FAU FBXO2 FCSK FDFT1 FDPS FDXR FEN1 FERMT2 FEZ1 FGF1 FGFBP3 FH FHL1 FILIP1L FIS1 FKBP10 FKBP1A FKBP2 FKBP3 FKBP4 FKBP8 FLII FLNA FLNB FLNC FLOT1 FLOT2 FLRT3 FN3K FN3KRP FNBP1L FNTA FRMD4A FSCN1 FSD1 FSD1L FTH1 FTL FTO FUBP1 FUBP3 FUCA1 FUS FXR1 FXR2 FXYD7 G3BP1 G3BP2 G6PD GAA GABARAP GABARAPL2 GABBR1 GALE GALK1 GALM GALNS GALNT2 GAMT GAN GANAB GAP43 GAPDH GAPVD1 GART GATD1 GATD3 GBA1 GCLC GCLM GCN1 GCSH GDAP1 GDAP1L1 GDI1 GDI2 GDPD1 GET3 GFAP GFM1 GFPT1 GFUS GGCT GGH GGT7 GIT1 GLB1 GLDC GLG1 GLIPR2 GLO1 GLOD4 GLRX GLRX3 GLRX5 GLTP GLYR1 GMDS GMFB GMPPA GMPPB GMPS GNA11 GNA13 GNAI1 GNAI2 GNAI3 GNAO1 GNAQ GNAS GNAZ GNB1 GNB2 GNB4 GNG12 GNG2 GNG4 GNL1 GNS GOLGA2 GORASP2 GOT1 GOT2 GPC1 GPC2 GPC4 GPC6 GPHN GPI GPM6A GPM6B GPN1 GPRIN1 GPS1 GPSM1 GPX1 GPX4 GRB2 GRHPR GRID2 GRIPAP1 GRPEL1 GSDME GSK3A GSK3B GSN GSPT1 GSR GSS GSTK1 GSTM2 GSTM3 GSTO1 GSTP1 GSTZ1 GTF2I GTPBP1 GUK1 GYG1 GYS1 H1-0 H1-10 H1-2 H1-3 H1-4 H1-5 H2AX H2BC26 H4C1 HACD3 HACL2 HADH HADHA HADHB HAGH HARS1 HBB HBS1L HCFC1 HDAC2 HDGF HDGFL2 HDGFL3 HDHD2 HDHD5 HDLBP HEBP1 HEBP2 HECTD4 HEXA HEXB HGS HIBADH HIBCH HIGD1A HINT1 HINT2 HINT3 HIP1 HIP1R HK1 HM13 HMGA1 HMGB2 HMGB3 HMGCL HMGCS1 HMGN1 HMOX2 HNRNPA0 HNRNPA2B1 HNRNPA3 HNRNPAB HNRNPD HNRNPDL HNRNPF HNRNPH1 HNRNPH3 HNRNPK HNRNPL HNRNPLL HNRNPM HNRNPR HNRNPU HNRNPUL1 HOOK1 HOOK3 HP1BP3 HPRT1 HPX HRAS HS1BP3 HSD17B10 HSD17B12 HSD17B4 HSDL1 HSDL2 HSP90AA1 HSP90AB1 HSP90B1 HSPA12A HSPA13 HSPA4 HSPA4L HSPA5 HSPA8 HSPA9 HSPB1 HSPBP1 HSPD1 HSPE1 HSPE1-MOB4 HSPH1 HTRA1 HUWE1 HYOU1 IARS1 IARS2 IDH1 IDH2 IDH3A IDH3B IDI1 IER3IP1 IFIT5 IFT27 IGBP1 IGF2BP1 IGF2BP2 IGF2BP3 IGF2R IGSF10 IGSF3 IGSF8 IKBIP IL33R ILF2 ILF3 IMMT IMPA1 IMPACT IMPDH2 INA INCENP INPP4A IPO5 IPO7 IPO9 IQGAP1 IQGAP2 IRAK2 IRF2BPL IRGQ ISG15 ISLR2 ISOC1 IST1 ISYNA1 ITGAV ITGB1 ITGB8 ITIH4 ITPA ITSN1 IVD JAGN1 JAM2 JAM3 JPT1 KARS1 KATNAL1 KATNAL2 KBTBD11 KCNIP3 KCTD12 KDSR KHDRBS1 KHDRBS2 KHSRP KIAA0513 KIF1A KIF21A KIF21B KIF2A KIF3A KIF5A KIF5B KIF5C KLC1 KLC2 KLC4 KLHDC8B KPNA1 KPNA2 KPNA3 KPNA4 KPNB1 KRAS KRT1 KRT10 KRT2 KRT27 KRT9 KTN1 KYAT3 L1CAM L3HYPDH LACTB2 LAMA1 LAMB1 LAMC1 LAMP1 LAMP2 LAMTOR1 LAMTOR2 LAMTOR3 LAMTOR4 LAMTOR5 LANCL1 LANCL2 LAP3 LARP1 LARS1 LASP1 LBH LBR LCLAT1 LCMT1 LDHA LDHB LEMD2 LETM1 LGALS1 LGALS3BP LGALSL LIMA1 LIMCH1 LIN7A LIN7C LINGO1 LIPA LLGL1 LMAN1 LMAN2 LMAN2L LMBRD1 LMNB1 LMNB2 LONP1 LOXHD1 LPAR1 LPCAT1 LRP1 LRP2 LRP8 LRPAP1 LRPPRC LRRC20 LRRC37B LRRC40 LRRC47 LRRC4B LRRC57 LRRC59 LRSAM1 LSAMP LSM12 LSM14A LSM14B LSM2 LSM3 LSM5 LSM6 LSM8 LSS LTA4H LUC7L3 LYPLA1 LYPLAL1 LZIC LZTFL1 M6PR MACF1 MACROH2A1 MACROH2A2 MAGED2 MAGI1 MAN2B1 MANBA MANF MAP1A MAP1B MAP1S MAP2 MAP2K1 MAP2K2 MAP2K6 MAP4 MAP6 MAP7D1 MAPK1 MAPK10 MAPK1IP1L MAPK3 MAPK8IP3 MAPRE1 MAPRE2 MAPRE3 MAPT MARCKS MARCKSL1 MARK3 MAT2A MAT2B MATR3 MBOAT7 MCAM MCCC2 MCTS1 MDH1 MDH2 MDK ME2 MEAK7 MECP2 MECR MESD MEST METTL26 METTL4 MFGE8 MGST1 MGST3 MID1 MIF MKKS MLEC MMAB MMP15 MMS19 MMUT MOCS2 MOGS MON2 MPDU1 MPI MPZL1 MRC2 MRPL12 MRPL37 MRPL39 MRPL46 MRPL49 MRPL57 MRPS14 MSI1 MSI2 MSMO1 MSN MT-ATP6 MT-CO2 MTA1 MTAP MTCH1 MTCH2 MTCL3 MTDH MTHFD1 MTHFD1L MTMR1 MTMR2 MTPN MTR MTREX MTSS2 MTTP MTURN MTX2 MVD MXRA7 MYDGF MYEF2 MYG1 MYH10 MYH2 MYH9 MYL6 MYL6B MYLK MYO18A MYO1B MYO5A MYO6 NACA NADK2 NAE1 NAGA NAGK NAGLU NAMPT NANS NAP1L1 NAP1L4 NAPA NAPB NAPG NARS1 NASP NAXD NAXE NBEA NCALD NCAM1 NCAM2 NCBP1 NCDN NCKAP1 NCOA2 NCS1 NCSTN NDRG2 NDRG3 NDUFA13 NDUFA2 NDUFA5 NDUFA8 NDUFA9 NDUFAF2 NDUFB10 NDUFB3 NDUFB4 NDUFB9 NDUFS1 NDUFS2 NDUFS3 NDUFV1 NDUFV2 NEBL NECAB2 NECAP1 NEDD4L NEFL NEFM NEGR1 NEO1 NES NF1 NFASC NHERF1 NHLRC2 NID1 NIF3L1 NIPSNAP1 NIPSNAP2 NIPSNAP3A NIT1 NIT2 NLN NME1 NMT1 NNT NOL3 NONO NOP58 NOVA1 NOVA2 NPC1 NPEPPS NPLOC4 NPM1 NPM3 NRBP1 NRBP2 NRCAM NRP1 NRP2 NRXN2 NSD1 NSDHL NSF NSFL1C NSUN2 NT5C2 NT5C3A NTN1 NTPCR NTRK2 NTRK3 NUCB1 NUCKS1 NUCLEOLIN NUDC NUDCD1 NUDCD2 NUDT1 NUDT16 NUDT16L1 NUDT2 NUDT21 NUDT3 NUDT4 NUDT5 NUMA1 NUP133 NUP155 NUP160 NUP43 NUP54 NUP93 NUTF2 NXN OAT OCIAD1 OGA OLA1 OPA1 OPTN OSBP OSBPL8 OSGEP OSTC OTUB1 OTUD6B OXCT1 OXR1 OXSR1 P4HA1 P4HB PA2G4 PABPC4 PABPN1 PACS1 PACS2 PACSIN2 PAFAH1B1 PAFAH1B2 PAFAH1B3 PAICS PAIP1 PAK1 PAK2 PAK3 PALLD PALM PANK4 PANX1 PAPSS1 PARK7 PARP1 PARVA PAXX PBDC1 PBLD PBXIP1 PC PCBD1 PCBP1 PCCB PCDH17 PCDH7 PCDH8 PCDH9 PCMT1 PCNA PCNP PCNT PCSK1N PCYOX1 PCYOX1L PCYT2 PDAP1 PDCD5 PDCD6 PDCD6IP PDE12 PDE1A PDGFRB PDHA1 PDHB PDHX PDIA3 PDIA4 PDIA5 PDIA6 PDK1 PDLIM3 PDLIM5 PDS5B PDXK PDXP PEA15 PEBP1 PEG10 PEPD PEX11B PEX14 PEX19 PFAS PFDN1 PFDN2 PFDN4 PFDN5 PFDN6 PFKL PFKM PFKP PFN1 PFN2 PGAM1 PGAP1 PGD PGK1 PGLS PGM1 PGM2L1 PGM3 PGP PGRMC1 PGRMC2 PHB1 PHB2 PHGDH PHLPP2 PHPT1 PHYHIPL PI15 PI4KA PICALM PIK3R4 PIN1 PIN4 PIP4P1 PIPOX PIR PITHD1 PITPNA PITPNB PITRM1 PKM PLAA PLBD2 PLCB1 PLCB3 PLCB4 PLCD1 PLCG1 PLD3 PLEC PLEKHA6 PLGRKT PLIN3 PLPBP PLPP3 PLXNA1 PLXNB1 PLXNB2 PMPCB PMVK PNP PNPLA8 PNPO PNPT1 PODXL POFUT1 POGZ PON2 POR POU3F4 PPA1 PPA2 PPAT PPFIA3 PPIA PPIB PPIL1 PPIL3 PPIL4 PPM1A PPM1B PPM1E PPM1G PPME1 PPP1CA PPP1CB PPP1CC PPP1R14B PPP1R21 PPP1R7 PPP2R1A PPP2R2A PPP2R5B PPP2R5C PPP2R5D PPP2R5E PPP3CA PPP3CB PPP3CC PPP3R1 PPP4C PPP5C PPP6C PPP6R3 PPT1 PRAF2 PRCP PRDX1 PRDX2 PRDX3 PRDX4 PRDX5 PRDX6 PREB PREP PREPL PRKACA PRKACB PRKAG1 PRKAR1A PRKAR2A PRKAR2B PRKCA PRKCSH PRKDC PRKRA PRMT1 PRMT5 PRNP PRPF19 PRPF31 PRPF4 PRPF40A PRPF8 PRPS2 PRPSAP1 PRPSAP2 PRR36 PRRC1 PRRT2 PRUNE1 PRXL2A PRXL2B PSAP PSAT1 PSEN1 PSIP1 PSMA1 PSMA2 PSMA3 PSMA4 PSMA5 PSMA6 PSMA7 PSMB1 PSMB2 PSMB3 PSMB4 PSMB5 PSMB6 PSMB7 PSMC1 PSMC2 PSMC3 PSMC4 PSMC5 PSMC6 PSMD1 PSMD10 PSMD11 PSMD12 PSMD13 PSMD14 PSMD2 PSMD3 PSMD4 PSMD6 PSMD7 PSMD8 PSMD9 PSME1 PSME2 PSMF1 PSPC1 PSPH PTBP1 PTBP2 PTGES3 PTGFRN PTGR2 PTK7 PTMA PTMS PTN PTPA PTPN11 PTPN23 PTPRF PTPRS PTPRZ1 PTRH2 PTRHD1 PTX3 PUDP PUF60 PURA PURB PXN PYGB PYGL PYM1 QDPR QKI QPRT RAB10 RAB12 RAB13 RAB14 RAB18 RAB1A RAB1B RAB21 RAB22A RAB23 RAB2A RAB2B RAB31 RAB35 RAB39B RAB3A RAB3C RAB3GAP1 RAB3GAP2 RAB4A RAB4B RAB5A RAB5B RAB5C RAB6A RAB6B RAB7A RAB8A RAB8B RABEP1 RABGAP1 RABGEF1 RABGGTA RABGGTB RABL6 RAC3 RACK1 RAD21 RAD23A RAD23B RAE1 RALA RALGAPA1 RALGAPB RALY RAN RANBP1 RANBP2 RANBP3 RANGAP1 RAP1A RAP1B RAP1GDS1 RAP2A RAPGEF2 RARS1 RAVER1 RBM12 RBM14 RBM25 RBM39 RBM8A RBSN RBX1 RCC2 RCN1 RCN2 RDH11 RDX REEP1 REEP5 RELA RER1 RETREG2 RETREG3 RFTN1 RFTN2 RGMA RHEB RHOB RHOC RHOT1 RIC8A RIDA RIMOC1 RMDN3 RNF146 RNF170 RNF214 RNH1 RNMT RNPEP RNPS1 RO60 ROBO1 ROGDI RP2 RPA1 RPA3 RPIA RPL10 RPL10A RPL11 RPL12 RPL13 RPL14 RPL15 RPL18 RPL18A RPL19 RPL21 RPL22 RPL23 RPL23A RPL24 RPL27 RPL27A RPL28 RPL29 RPL3 RPL30 RPL31 RPL32 RPL34 RPL35 RPL35A RPL36 RPL38 RPL4 RPL5 RPL6 RPL7 RPL7A RPL8 RPL9 RPLP1 RPLP2 RPN1 RPN2 RPRD1A RPRD1B RPRD2 RPS11 RPS12 RPS13 RPS14 RPS15A RPS16 RPS17 RPS18 RPS19 RPS2 RPS20 RPS21 RPS23 RPS24 RPS25 RPS27 RPS27L RPS28 RPS3 RPS3A RPS4X RPS5 RPS6 RPS6KA3 RPS7 RPS8 RPS9 RPSA RPTOR RRM1 RTCB RTN1 RTN3 RTN4 RTRAF RUFY3 RUNDC3A RUSF1 RUVBL1 RUVBL2 S100A13 S100A16 SACM1L SAE1 SAMM50 SARM1 SARNP SARS2 SART3 SBDS SBF1 SCAMP1 SCAMP3 SCAPER SCARB2 SCCPDH SCFD1 SCFD2 SCG3 SCP2 SCRIB SCRN1 SCYL1 SCYL2 SDC2 SDC3 SDCBP SDHA SDSL SEC11A SEC13 SEC22B SEC23A SEC23B SEC24A SEC24B SEC24C SEC31A SEC61A1 SEC61B SEC61G SEC62 SEC63 SELENBP1 SELENOI SEPHS1 SERBP1 SERINC1 SERPINB6 SERPINH1 SESTD1 SF1 SF3A1 SF3A2 SF3A3 SF3B1 SF3B2 SF3B3 SF3B4 SF3B6 SFN SFPQ SFXN1 SFXN3 SGPL1 SGSH SGTA SGTB SH3BGRL SH3BGRL2 SH3BGRL3 SH3GL1 SH3GLB1 SH3GLB2 SH3PXD2B SHANK2 SHC1 SHMT2 SHTN1 SIAE SIPA1L3 SIRT2 SKIC2 SKIC3 SKIC8 SKP1 SLAIN2 SLC12A2 SLC12A9 SLC16A1 SLC1A3 SLC1A4 SLC1A5 SLC25A1 SLC25A11 SLC25A12 SLC25A13 SLC25A22 SLC25A24 SLC25A3 SLC25A4 SLC25A5 SLC25A6 SLC2A1 SLC30A3 SLC33A1 SLC35B2 SLC35F1 SLC35F6 SLC39A7 SLC3A2 SLC41A3 SLC44A1 SLC44A2 SLC4A7 SLC75A1 SLC8A2 SLC9A6 SLIT1 SLK SLTM SMAP1 SMAP2 SMARCA1 SMARCA5 SMARCC2 SMARCE1 SMC1A SMC3 SMC4 SMG6 SMOC1 SMS SNAP25 SNAP91 SNAPIN SNCA SNCB SNCG SND1 SNRNP200 SNRNP70 SNRPA SNRPA1 SNRPB2 SNRPC SNRPD1 SNRPD2 SNRPD3 SNRPE SNRPF SNTB1 SNU13 SNX1 SNX12 SNX18 SNX2 SNX27 SNX3 SNX30 SNX4 SNX5 SNX6 SNX8 SNX9 SOD1 SOD2 SON SORBS1 SORD SORT1 SPAG9 SPARC SPART SPAST SPATA16 SPCS3 SPNS1 SPTAN1 SPTBN1 SPTBN2 SQLE SQSTM1 SRC SRGAP1 SRGAP3 SRI SRM SRP14 SRP19 SRP54 SRP68 SRP72 SRPK2 SRR SRRM1 SRRM2 SRRT SRSF1 SRSF11 SRSF2 SRSF3 SRSF4 SRSF7 SRSF9 SSB SSBP1 SSR1 SSR4 SSRP1 STAM STAM2 STAMBP STAT1 STAT3 STAU1 STAU2 STIM1 STIP1 STK39 STMN1 STMN2 STOML2 STRAP STRN STRN3 STRN4 STT3A STT3B STUB1 STX12 STX1B STX7 STXBP1 STXBP3 SUB1 SUCLA2 SUCLG1 SUCLG2 SUFU SUGP2 SUGT1 SUMO1 SUN2 SUPT16H SV2A SYAP1 SYN1 SYNCRIP SYNGR1 SYNJ1 SYNM SYP SYPL1 SYT1 SYT11 TAB1 TAGLN2 TAGLN3 TALDO1 TAOK2 TARS1 TAX1BP3 TBC1D15 TBC1D17 TBC1D24 TBCA TBCB TBCC TBCD TBCE TBCEL TBL2 TCEA1 TCERG1 TCP1 TECR TENM2 TERF2IP TF TFAM TFG TFRC THOC6 THOP1 THRAP3 THSD7A THTPA THUMPD1 THY1 THYN1 TIAL1 TIMM13 TIMM44 TIMM50 TIMP2 TIPRL TJP1 TKT TLN1 TLN2 TM7SF2 TM9SF3 TM9SF4 TMCO1 TMED1 TMED10 TMED2 TMED4 TMED5 TMED8 TMED9 TMEM106B TMEM109 TMEM11 TMEM184C TMEM192 TMEM205 TMEM231 TMEM263 TMEM33 TMEM35A TMEM41B TMEM43 TMEM65 TMEM97 TMOD2 TMOD3 TMPO TMSB10 TMSB4X TMT1A TMX1 TMX2 TMX3 TMX4 TNPO1 TNPO2 TOLLIP TOM1 TOMM22 TOMM40 TOMM70 TOP1 TOP2B TOR3A TP53BP1 TP53I3 TPD52L2 TPI1 TPM1 TPM3 TPM4 TPP1 TPP2 TPPP TPR TPT1 TRA2B TRAF2 TRAF6 TRAFD1 TRAP1 TRAPPC3 TRAPPC4 TRIM2 TRIM23 TRIM25 TRIM28 TRIM9 TRIO TRIP12 TRMT112 TSC2 TSG101 TSLIG3A TSLIG3B TSN TSPAN3 TTC9C TTLL12 TTYH1 TTYH3 TUBA1B TUBA4A TUBAL3 TUBB TUBB2A TUBB2B TUBB3 TUBB4A TUBB4B TUBB6 TUBGCP3 TUFM TWF1 TWF2 TXLNA TXN TXN2 TXNDC12 TXNDC17 TXNDC5 TXNL1 TXNRD1 U2AF2 U2SURP UBA1 UBA2 UBA3 UBA5 UBA6 UBAC1 UBAP2L UBE2H UBE2I UBE2K UBE2L3 UBE2M UBE2O UBLCP1 UBQLN1 UBQLN2 UBQLN4 UBR4 UBTF UBXN1 UBXN4 UBXN6 UBXN7 UCHL1 UCHL3 UCHL5 UFD1 UFL1 UFM1 UGDH UGGT1 UGP2 UMPS UNC119B UPF1 UQCR10 UQCRB UQCRC1 UQCRC2 UQCRQ URM1 UROS USO1 USP10 USP11 USP14 USP39 USP47 USP5 USP7 USP8 VAC14 VANGL2 VAPA VAPB VARS1 VAT1 VAT1L VBP1 VCL VCP VCPIP1 VDAC1 VDAC2 VDAC3 VGF VIM VKORC1 VKORC1L1 VLDLR VPS16 VPS18 VPS26A VPS26B VPS26C VPS29 VPS35 VPS37B VPS45 VPS4A VPS4B VPS52 VTA1 VTI1B VWA5A WARS1 WASF1 WASF2 WASF3 WASHC5 WASL WBP11 WDFY1 WDR1 WDR37 WDR44 WDR47 WDR5 WDR7 WDR77 WFS1 WLS WNK1 XPNPEP1 XPO1 XPO5 XPO7 XPOT XRCC5 XRCC6 XXYLT1 YARS1 YBX1 YKT6 YWHAB YWHAE YWHAG YWHAH YWHAQ YWHAZ ZC2HC1A ZC3H15 ZDBF2 ZFR ZMPSTE24 ZNF207 ZNF512 ZPR1 ZRANB2 ZW10 ZYX

Column: 40478_2022_1414_MOESM10_ESM.xlsx-MaxQuant_Filtered_Confirm-Gene_names
Genes (1554): AARS1 AASDHPPT ABAT ABCD3 ABCE1 ABCF1 ABHD10 ABHD12 ABI1 ABI2 ACAA1 ACAA2 ACACA ACADSB ACADVL ACAT1 ACAT2 ACBD5 ACLY ACO1 ACO2 ACOT7 ACOT9 ACOX1 ACP1 ACP2 ACTB ACTG1 ACTN1 ACTN4 ACTR1A ACTR1B ACTR2 ACTR3 ACYP1 ACYP2 ADAR ADD1 ADD2 ADD3 ADH5 ADK ADPRS ADSL ADSS2 AFDN AFG3L2 AGAP3 AGK AGL AGPS AGRN AHCY AHCYL1 AHCYL2 AHNAK AHSA1 AIDA AIFM1 AIMP1 AK1 AK2 AK3 AK4 AKAP12 AKR1A1 AKR1B1 AKR7A2 ALCAM ALDH18A1 ALDH1B1 ALDH2 ALDH3A2 ALDH4A1 ALDH5A1 ALDH6A1 ALDH7A1 ALDH9A1 ALDOA ALDOC AMPH ANK2 ANK3 ANKFY1 ANKMY2 ANP32A ANP32B ANXA1 ANXA5 ANXA6 ANXA7 AP1B1 AP1G1 AP1M1 AP2A1 AP2A2 AP2B1 AP2M1 AP2S1 AP3D1 AP3M1 APEH APEX1 API5 APMAP APOA1 APP ARCN1 ARF4 ARF5 ARHGAP1 ARHGAP35 ARHGDIA ARL1 ARL3 ARL6IP5 ARL8A ARL8B ARPC1A ARPC2 ARPC3 ARVCF ASAH1 ASNS ASPH ATAT1 ATG3 ATG4B ATL1 ATP1A1 ATP1A2 ATP1A3 ATP1B1 ATP1B2 ATP1B3 ATP2A2 ATP2B1 ATP2B4 ATP5F1A ATP5F1B ATP5F1C ATP5F1D ATP5MG ATP5PB ATP5PD ATP5PO ATP6V0A1 ATP6V0D1 ATP6V1A ATP6V1B2 ATP6V1C1 ATP6V1D ATP6V1H ATXN10 ATXN2L BAIAP2 BANF1 BASP1 BAX BCAP31 BCAT1 BCLAF1 BDH2 BIN1 BKGD BLMH BLVRA BLVRB BPNT1 BSG BTF3 BTF3L4 BUB3 BZW1 BZW2 C18orf32 C1QBP CA14 CA2 CAB39 CACNA2D1 CACYBP CADM2 CADPS CALB2 CALD1 CALR CALU CAMK2B CAMK2D CAMK2G CAND1 CANX CAP1 CAP2 CAPN1 CAPN2 CAPNS1 CAPRIN1 CAPZA1 CAPZA2 CAPZB CARHSP1 CARS1 CASK CBL CBX1 CBX3 CCAR2 CCDC124 CCDC22 CCDC6 CCT2 CCT3 CCT4 CCT5 CCT6A CCT7 CCT8 CD151 CD200 CD47 CD99 CDC37 CDC42 CDC42EP4 CDC5L CDH2 CDK5 CDK5RAP3 CDS2 CDV3 CEP170 CFL1 CFL2 CHCHD3 CHID1 CHMP4B CHMP5 CHMP6 CHORDC1 CHP1 CIRBP CISD1 CISD2 CKAP4 CKAP5 CKB CLASP1 CLASP2 CLCN6 CLIC1 CLIC4 CLIP2 CLTA CLTC CLU CMAS CMBL CMPK1 CNDP2 CNN3 CNOT1 CNP CNPY2 CNPY3 CNRIP1 CNTN1 COASY COL6A1 COPA COPB1 COPB2 COPG1 COPG2 COPS2 COPS3 COPS4 COPS5 COPS6 COPS8 COPZ1 CORO1A CORO1B CORO1C CORO2B COTL1 COX4I1 COX6C COX7A2 COXFA4 CPE CPNE1 CPNE2 CPNE3 CPSF6 CPSF7 CPT2 CRABP1 CRABP2 CRACD CRAT CRB2 CRIP2 CRK CRKL CRMP1 CRYL1 CRYZ CRYZL1 CS CSDE1 CSE1L CSRP2 CSTB CTBP1 CTBP2 CTH CTNNA1 CTNNA2 CTNNB1 CTNND1 CTNND2 CTPS1 CTPS2 CTSA CTSB CTSD CTTN CUL3 CUL4B CUL5 CXADR CXCR4 CYB5A CYB5B CYB5R3 CYC1 CYFIP1 CYFIP2 CYRIB CZIB DAD1 DAG1 DARS1 DBN1 DBNL DCAF7 DCAKD DCC DCLK1 DCLK2 DCTN2 DCTN3 DCTN4 DCTN5 DCTPP1 DCX DDAH1 DDAH2 DDB1 DDOST DDR1 DDX1 DDX17 DDX46 DDX5 DDX6 DECR1 DEK DENR DFFA DHCR24 DHCR7 DHRS7 DHX15 DHX9 DIABLO DIAPH1 DIP2B DLAT DLD DLGAP4 DLST DNAJA1 DNAJA2 DNAJB1 DNAJB11 DNAJB2 DNAJC11 DNAJC5 DNM1 DNM1L DNM2 DNM3 DPP3 DPYSL2 DPYSL3 DPYSL4 DPYSL5 DRG1 DSTN DTD1 DUT DYNC1H1 DYNC1I2 DYNC1LI1 DYNC1LI2 DYNLL1 ECH1 ECHS1 ECI2 EDC4 EDF1 EEA1 EEF1A2 EEF1B2 EEF1D EEF1G EEF2 EFHD2 EFTUD2 EHD1 EIF1 EIF1B EIF2A EIF2S1 EIF2S2 EIF3A EIF3B EIF3D EIF3E EIF3F EIF3G EIF3I EIF3J EIF3K EIF3L EIF3M EIF4A1 EIF4A2 EIF4A3 EIF4B EIF4G1 EIF4G2 EIF4H EIF5 EIF5B ELAVL1 ELAVL3 ELOB ELOC EMC1 EMD EML4 ENAH ENO1 ENO2 ENOPH1 ENY2 EPB41 EPB41L1 EPB41L2 EPHB2 EPHX1 EPHX2 EPM2AIP1 EPN1 EPN2 EPRS1 EPS15 EPS15L1 ERAP1 ERC1 ERGIC1 ERH ERLIN1 ERLIN2 ERO1A ERP29 ERP44 ESD ESYT1 ETF1 ETFA ETFB EWSR1 EXOC4 EXOC5 EZR FABP3 FABP5 FABP7 FAF2 FAM162A FARP1 FARSA FARSB FASN FDFT1 FDPS FDXR FERMT2 FGFBP3 FH FHL1 FIS1 FKBP10 FKBP1A FKBP2 FKBP3 FKBP4 FLNA FLNB FLNC FLOT1 FLOT2 FN3K FNBP1L FSCN1 FSD1 FTH1 FTL FUBP1 FUBP3 FUS FXR1 G3BP1 G3BP2 G6PD GAA GABARAPL2 GALK1 GANAB GAP43 GAPDH GART GATD1 GATD3 GBA1 GDAP1 GDI1 GDI2 GDPD1 GET3 GFPT1 GGCT GGH GLB1 GLDC GLG1 GLIPR2 GLO1 GLOD4 GLRX3 GMFB GMPPB GMPS GNA11 GNA13 GNAI1 GNAI2 GNAI3 GNAO1 GNAQ GNAS GNAZ GNB1 GNB2 GNB4 GNG12 GNG2 GNL1 GNS GORASP2 GOT1 GOT2 GPC2 GPC4 GPHN GPI GPM6A GPM6B GPS1 GPX1 GPX4 GRB2 GRHPR GSDME GSK3A GSK3B GSPT1 GSR GSS GSTM2 GSTM3 GSTO1 GSTP1 GTF2I GTPBP1 GUK1 GYG1 H1-0 H1-10 H1-2 H1-3 H1-4 H1-5 H2AX H4C1 HACD3 HADH HADHA HADHB HAGH HARS1 HCFC1 HDAC2 HDGF HDGFL3 HDHD2 HDLBP HEBP1 HEBP2 HEXA HEXB HIBADH HIBCH HINT1 HINT3 HK1 HM13 HMGB2 HMGB3 HMGCS1 HNRNPA0 HNRNPA2B1 HNRNPA3 HNRNPAB HNRNPD HNRNPDL HNRNPF HNRNPH1 HNRNPH3 HNRNPK HNRNPL HNRNPM HNRNPR HNRNPU HP1BP3 HPRT1 HRAS HSD17B10 HSD17B12 HSD17B4 HSDL1 HSDL2 HSP90AA1 HSP90AB1 HSP90B1 HSPA4 HSPA4L HSPA5 HSPA8 HSPA9 HSPB1 HSPD1 HSPE1 HSPE1-MOB4 HSPH1 HTRA1 HUWE1 HYOU1 IARS1 IARS2 IDH1 IDH2 IDH3A IFT27 IGF2BP1 IGF2BP2 IGF2BP3 IGF2R IGSF3 ILF2 ILF3 IMMT IMPA1 IMPDH2 INA IPO5 IPO7 IPO9 IQGAP1 IQGAP2 IRGQ ISOC1 IST1 ISYNA1 ITGAV ITGB8 KARS1 KBTBD11 KHDRBS1 KHDRBS2 KHSRP KIF1A KIF21A KIF21B KIF2A KIF5A KIF5B KIF5C KLC1 KLC2 KLC4 KPNA1 KPNA3 KPNA4 KPNB1 KRAS KTN1 KYAT3 L1CAM LAMP1 LAMP2 LAMTOR1 LAMTOR3 LANCL1 LANCL2 LAP3 LARS1 LASP1 LDHA LDHB LEMD2 LETM1 LGALS3BP LIMA1 LIMCH1 LIN7A LLGL1 LMAN1 LMAN2 LMNB1 LMNB2 LONP1 LRP1 LRP2 LRPAP1 LRPPRC LRRC40 LRRC47 LRRC4B LRRC57 LRRC59 LSAMP LSM14A LSM3 LSM6 LSM8 LSS LTA4H LYPLAL1 LZIC LZTFL1 MACF1 MACROH2A1 MAGED2 MAN2B1 MANF MAP1A MAP1B MAP1S MAP2 MAP2K1 MAP2K2 MAP2K6 MAP4 MAP6 MAP7D1 MAPK1 MAPK10 MAPK3 MAPK8IP3 MAPRE1 MAPRE3 MAPT MARCKS MARCKSL1 MARK3 MAT2A MATR3 MBOAT7 MDH1 MDH2 ME2 MESD MGST1 MGST3 MID1 MIF MLEC MMUT MOCS2 MOGS MPZL1 MRC2 MRPL49 MSI1 MSI2 MSMO1 MSN MT-CO2 MTAP MTCH2 MTCL3 MTDH MTHFD1 MTMR1 MTPN MTTP MVD MXRA7 MYDGF MYEF2 MYG1 MYH10 MYH9 MYL6 MYL6B MYO5A MYO6 NACA NADK2 NAE1 NAGA NAGK NAGLU NANS NAP1L1 NAP1L4 NAPA NAPB NAPG NARS1 NAXD NAXE NBEA NCALD NCAM1 NCAM2 NCDN NCKAP1 NCSTN NDUFA8 NDUFB10 NDUFS1 NDUFS3 NDUFV1 NDUFV2 NEBL NEDD4L NEFL NEFM NEGR1 NEO1 NES NF1 NFASC NHERF1 NIPSNAP1 NIPSNAP2 NIPSNAP3A NIT2 NLN NME1 NMT1 NNT NONO NOVA1 NOVA2 NPEPPS NPM1 NRBP1 NRCAM NRP1 NSDHL NSF NSFL1C NSUN2 NT5C2 NTRK2 NUCB1 NUCLEOLIN NUDC NUDT16 NUDT16L1 NUDT21 NUDT3 NUDT4 NUDT5 NUMA1 NUP93 NUTF2 NXN OAT OCIAD1 OGA OLA1 OPA1 OSBP OSBPL8 OTUB1 OXCT1 OXSR1 P4HA1 P4HB PA2G4 PABPC4 PABPN1 PACS1 PAFAH1B1 PAFAH1B2 PAFAH1B3 PAICS PAIP1 PAK1 PAK2 PAK3 PALLD PALM PANK4 PARK7 PARP1 PBDC1 PC PCBP1 PCCB PCDH9 PCMT1 PCNP PCSK1N PCYOX1 PDAP1 PDCD5 PDCD6 PDCD6IP PDHA1 PDHB PDIA3 PDIA4 PDIA5 PDIA6 PDLIM5 PDS5B PDXP PEA15 PEBP1 PEG10 PEPD PFDN5 PFDN6 PFKL PFKM PFKP PFN1 PFN2 PGAM1 PGD PGK1 PGLS PGM1 PGM2L1 PGM3 PGRMC1 PGRMC2 PHB1 PHB2 PHGDH PHPT1 PHYHIPL PI15 PICALM PIPOX PITPNA PITPNB PKM PLAA PLCB1 PLCG1 PLEC PLIN3 PLPBP PLPP3 PLXNA1 PLXNB2 PMVK PNP PODXL PON2 POR PPA1 PPA2 PPAT PPIA PPIB PPM1B PPM1E PPM1G PPME1 PPP1CA PPP1CB PPP1CC PPP1R14B PPP1R21 PPP1R7 PPP2R1A PPP2R2A PPP2R5B PPP2R5C PPP2R5D PPP2R5E PPP3CA PPP3CB PPP5C PPT1 PRAF2 PRCP PRDX1 PRDX2 PRDX3 PRDX4 PRDX5 PRDX6 PREP PRKACA PRKACB PRKAG1 PRKAR2A PRKAR2B PRKCSH PRKDC PRKRA PRMT5 PRPF8 PRPSAP1 PRPSAP2 PRR36 PRRT2 PRXL2A PSAP PSAT1 PSIP1 PSMA1 PSMA2 PSMA3 PSMA4 PSMA5 PSMA6 PSMA7 PSMB1 PSMB2 PSMB3 PSMB4 PSMB5 PSMB6 PSMB7 PSMC1 PSMC2 PSMC3 PSMC4 PSMC5 PSMC6 PSMD1 PSMD10 PSMD11 PSMD12 PSMD13 PSMD14 PSMD2 PSMD3 PSMD4 PSMD6 PSMD7 PSMD8 PSME1 PSME2 PSPC1 PSPH PTBP1 PTBP2 PTGES3 PTMA PTMS PTPA PTPN11 PTPN23 PTPRF PTPRS PTPRZ1 PTRHD1 PUDP PUF60 PURA PYGB PYGL QDPR QKI QPRT RAB10 RAB13 RAB14 RAB18 RAB1A RAB1B RAB21 RAB22A RAB2A RAB2B RAB31 RAB35 RAB3A RAB3C RAB3GAP2 RAB4B RAB5A RAB5B RAB5C RAB6A RAB6B RAB7A RAB8A RAB8B RABGAP1 RABGGTA RAC3 RACK1 RAD23A RAD23B RALA RALY RAN RANBP1 RANBP2 RANBP3 RANGAP1 RAP1A RAP1B RAP1GDS1 RAP2A RARS1 RBM14 RBM39 RCN1 RCN2 RDH11 RDX REEP5 RELA RFTN1 RHEB RHOB RHOC RHOT1 RIDA RMDN3 RNH1 RNPEP RO60 RPA1 RPA3 RPL10 RPL10A RPL11 RPL12 RPL13 RPL14 RPL15 RPL18 RPL18A RPL19 RPL23 RPL23A RPL24 RPL27 RPL27A RPL3 RPL30 RPL31 RPL32 RPL34 RPL35A RPL36 RPL38 RPL4 RPL5 RPL6 RPL7 RPL7A RPL8 RPLP2 RPN1 RPN2 RPS11 RPS12 RPS13 RPS14 RPS15A RPS16 RPS18 RPS19 RPS2 RPS20 RPS21 RPS23 RPS25 RPS27 RPS27L RPS28 RPS3 RPS3A RPS4X RPS5 RPS6 RPS7 RPS8 RPS9 RPSA RTCB RTN1 RTN3 RTN4 RTRAF RUFY3 RUVBL1 RUVBL2 S100A13 SACM1L SAE1 SAMM50 SARM1 SARNP SBDS SCAMP1 SCAMP3 SCARB2 SCCPDH SCFD1 SCP2 SCRIB SCRN1 SDCBP SEC11A SEC22B SEC23A SEC24C SEC31A SEC61A1 SEC61B SEC62 SEC63 SELENBP1 SERBP1 SERPINB6 SERPINH1 SF1 SF3A1 SF3B1 SF3B2 SF3B3 SFN SFPQ SFXN1 SFXN3 SGPL1 SGTA SGTB SH3BGRL SH3BGRL3 SH3GL1 SH3GLB1 SH3GLB2 SH3PXD2B SHMT2 SHTN1 SIRT2 SKIC3 SKP1 SLAIN2 SLC16A1 SLC1A3 SLC1A4 SLC1A5 SLC25A1 SLC25A11 SLC25A12 SLC25A13 SLC25A24 SLC25A3 SLC25A4 SLC25A5 SLC25A6 SLC2A1 SLC3A2 SLC44A2 SMARCC2 SMOC1 SMS SNAP91 SNCA SNCB SND1 SNRNP200 SNRNP70 SNRPD2 SNRPD3 SNRPE SNU13 SNX1 SNX12 SNX18 SNX2 SNX3 SNX4 SOD1 SOD2 SORBS1 SORD SORT1 SPAG9 SPARC SPART SPTAN1 SPTBN1 SPTBN2 SQLE SQSTM1 SRC SRGAP1 SRGAP3 SRI SRM SRP14 SRP54 SRP68 SRP72 SRR SRRT SRSF1 SRSF2 SRSF3 SRSF4 SRSF7 SSB SSBP1 SSR1 STAM STAM2 STAMBP STAT1 STAT3 STAU1 STAU2 STIP1 STK39 STMN1 STMN2 STOML2 STRAP STT3A STX12 STX1B STX7 STXBP1 STXBP3 SUB1 SUCLA2 SUCLG1 SUCLG2 SUGP2 SUGT1 SUPT16H SV2A SYN1 SYNCRIP SYNJ1 SYNM SYT1 TAB1 TAGLN2 TAGLN3 TALDO1 TARS1 TBC1D17 TBCA TBCB TBCD TCEA1 TCP1 TECR TENM2 TERF2IP TFAM TFG TFRC THOP1 THRAP3 THYN1 TIMM44 TIMM50 TIPRL TKT TLN1 TLN2 TM9SF3 TMED1 TMED10 TMED2 TMED5 TMEM33 TMEM43 TMEM65 TMOD2 TMPO TMSB10 TMT1A TMX1 TNPO1 TNPO2 TOLLIP TOMM22 TOMM40 TOMM70 TOP2B TP53BP1 TP53I3 TPD52L2 TPI1 TPM1 TPM3 TPM4 TPP1 TPPP TPR TPT1 TRAP1 TRAPPC3 TRIM2 TRIM25 TRIM28 TRIO TRMT112 TSG101 TSLIG3B TSN TTC9C TTLL12 TTYH1 TUBA1B TUBA4A TUBAL3 TUBB TUBB2A TUBB2B TUBB3 TUBB4A TUBB4B TUBB6 TUBGCP3 TUFM TWF1 TXN TXNL1 TXNRD1 U2AF2 UBA1 UBA2 UBA6 UBAP2L UBE2K UBE2L3 UBE2M UBE2O UBQLN1 UBQLN2 UBQLN4 UBR4 UCHL1 UCHL5 UFD1 UFM1 UGGT1 UGP2 UPF1 UQCRB UQCRC1 UQCRC2 UQCRQ USO1 USP11 USP14 USP47 USP5 VAC14 VANGL2 VAPA VAPB VARS1 VAT1 VAT1L VBP1 VCL VCP VDAC1 VDAC2 VDAC3 VIM VPS18 VPS26A VPS26B VPS29 VPS35 VPS45 VPS4A VPS4B VTA1 WARS1 WASF1 WDR1 WDR44 WDR47 WDR77 WLS XPNPEP1 XPO1 XPO7 XPOT XRCC5 XRCC6 YARS1 YBX1 YKT6 YWHAB YWHAE YWHAG YWHAH YWHAQ YWHAZ ZC2HC1A ZMPSTE24 ZNF207 ZNF512 ZYX
